Paper: PMC9493051
Source: Rummagene, which extracts columns of genes from supplementary tables. Genes are given as human symbols even where the study used another organism, and not in the table's order.

Column: DataSheet_1.xlsx-Sheet1-AADAT
Caption: ccRCC at the protein level. Survival analysis of the eight genes was performed ( **Supplementary Material 7**)  Survival curves of eight genes involved in the prognostic signature  Click here for additional data file
Genes (452): AARS1 AARS2 AARSD1 AASDH AASDHPPT AASS ABAT ABHD12 ABHD12B ABHD16A ABHD16B ACAD8 ACADL ACADM ACADSB ACAT1 ACCS ACCSL ACMSD ACY1 ADHFE1 ADI1 ADSS2 AFMID AGMAT AGXT AGXT2 AIMP1 ALDH18A1 ALDH1A1 ALDH1L1 ALDH1L2 ALDH4A1 ALDH5A1 ALDH6A1 ALDH7A1 ALDH8A1 ALDH9A1 AMDHD1 AMT APIP ARG1 ARG2 ARHGAP11B ARL6IP5 ART4 ASL ASMTL ASNS ASNSD1 ASPA ASPG ASPNAT ASRGL1 ASS1 ATCAY ATF4 ATIC ATP2B4 ATP7A AUH AZIN1 AZIN2 BAAT BBOX1 BCAT1 BCAT2 BCKDHA BCKDHB BCKDK BHMT BHMT2 BLMH BLOC1S6 BPHL CAD CARNMT1 CARNS1 CARS1 CARS2 CBS CDO1 CGA CHAC1 CHAC2 CHDH CKB CKM CKMT1A CKMT1B CKMT2 CLIC1 CLIC2 CLIC3 CLIC5 CLN3 COLQ CPQ CPS1 CPT1A CPT1B CPT1C CPT2 CRAT CROT CRYM CSAD CTH CTNS CTPS1 CTPS2 CTSB CTSK DALRD3 DAO DARS1 DARS2 DBT DCT DDAH1 DDAH2 DDC DDO DGLUCY DHFR DHFR2 DHPS DIO1 DIO2 DIO3 DLD DLST DMGDH DPEP1 DPYD DUOX1 DUOX2 DUOXA1 DUOXA2 EARS2 ECHS1 EEF1G ENOPH1 ENOSF1 EPRS1 ETFA ETFB ETHE1 ETNK1 FAH FARS2 FARSA FARSB FN3K FOLH1 FOLR1 FOXE1 FPGS FTCD G6PD GAD1 GAD2 GAMT GARS1 GART GATA3 GATB GATC GATM GCAT GCDH GCH1 GCLC GCLM GCNT4 GCSH GDAP1 GDAP1L1 GFPT1 GFPT2 GGACT GGH GGT1 GGT5 GGT6 GGT7 GGTLC1 GGTLC2 GGTLC3 GLDC GLO1 GLRX2 GLS GLS2 GLUD1 GLUD2 GLUL GLYAT GLYATL1 GLYATL1B GMPS GNMT GOT1 GOT1L1 GOT2 GPT GPT2 GPX1 GPX4 GSR GSS GSTA1 GSTA2 GSTA3 GSTA4 GSTA5 GSTK1 GSTM1 GSTM2 GSTM3 GSTM4 GSTM5 GSTO1 GSTO2 GSTP1 GSTT1 GSTT2 GSTT2B GSTT4 GSTZ1 HAAO HACL2 HAGH HAL HARS1 HARS2 HDC HGD HIBADH HIBCH HMGCL HMGCLL1 HNF4A HNMT HOGA1 HPD HPDL HPGDS HPN HPRT1 HSD17B10 HYKK IARS1 IARS2 ICMT IDH1 IDO1 IDO2 IL4I1 INS IVD IYD KARS1 KMO KYAT1 KYAT3 KYNU LARS1 LARS2 LGSN LOC102724197 LPCAT3 LPCAT4 LRRC47 MARS1 MARS2 MAT1A MAT2B MBOAT1 MBOAT2 MCCC1 MCCC2 MECP2 MED1 MFSD2A MGST2 MMACHC MMUT MPST MRI1 MSRA MTAP MTHFD1 MTHFD1L MTHFD2 MTHFD2L MTHFR MTHFS MTR MTRR NAGS NARS1 NARS2 NAT8 NFE2L2 NFS1 NIT2 NOS1 NOS2 NOS3 NOX4 NOXRED1 NR1H4 OAT OAZ1 OAZ2 ODC1 OPLAH OSBPL10 OSBPL5 OSBPL8 OTC OTUB2 P4HB PAH PANK2 PARK7 PARS2 PAX8 PCBD1 PCBD2 PCYOX1 PCYOX1L PEPD PFAS PHGDH PIPOX PLA1A PLA2G10 PLA2G15 PLA2G2F PLA2G3 PLOD1 PLOD2 PLOD3 PLSCR1 PM20D1 PM20D2 POR PPAT PRG3 PRODH PRODH2 PSAT1 PSPH PTDSS1 PTDSS2 PTGES2 PTS PYCR1 PYCR2 PYCR3 QARS1 QDPR QRSL1 RARS1 RARS2 RIDA RIMKLA RIMKLB SARDH SARS1 SARS2 SCLY SDS SDSL SEPHS1 SEPHS2 SERINC1 SERINC2 SERINC3 SERINC5 SHMT1 SHMT2 SIRT4 SLC16A10 SLC16A2 SLC19A1 SLC1A1 SLC1A2 SLC1A3 SLC22A4 SLC25A12 SLC25A13 SLC25A15 SLC25A21 SLC25A32 SLC25A44 SLC27A1 SLC39A8 SLC3A1 SLC46A1 SLC5A5 SLC5A7 SLC6A14 SLC6A6 SLC6A8 SLC7A11 SLC7A2 SLC7A4 SLC7A5 SLC7A6 SLC7A7 SLC7A8 SLC7A9 SLCO1C1 SMS SNCAIP SOD1 SOD2 SRR SULT1B1 SULT2A1 TARS1 TARS2 TARS3 TAT TDO2 TG TGFB2 TH THAP4 THNSL2 TMLHE TPH1 TPH2 TPO TST TTC36 TYMS TYR UPB1 UROC1 VARS1 VARS2 VNN1 VNN2 WARS1 WARS2 YARS1 YARS2 YOD1
